Source: Rummagene, which extracts columns of genes from supplementary tables. Genes are given as human symbols even where the study used another organism, and not in the table's order.

Genes (1348): GARNL3, GPR158, LONRF2, CCKBR, FAM110B, AHNAK2, B3GALT2, UNC5D, SLC8A3, REEP5, IGSF3, NR4A3, RNF125, FAM131C, IL12A, ZNF549, PPP2R2B, EEPD1, SAMD9L, TAP1, HYCC2, MOXD1, STX1A, EXOC8, RALGPS1, TEX2, PSMB9, SLCO2A1, SLC35F2, RNF103, S1PR3, MCTP1, DAAM2, IFI16, SLN, SRM, HCRTR1, CEP126, CAPRIN2, UPP2, DCAF4, SEMA3C, PDCD1LG2, ARL10, MT-ND6, CAMKV, F3, RBFOX1, PIGZ, POU6F1, HSPA1L, PLEKHA2, ITPR2, HCN1, ARAP2, LPL, ATL3, PCDHAC2, TMIGD3, HSPH1, ROBO4, PCDH11Y, SAMD9, IGIP, AFF3, HECTD3, OAS2, SASH3, ELOVL2, KREMEN1, FAM163B, KIAA0513, P2RY14, MYO1C, TMEM81, ST8SIA6, LDLRAD4, TRNP1, CRYM, MDGA2, GRIA2, SNX7, CAMK2B, JOSD2, TBC1D8, PIK3R6, TCF4, TLR7, ANKDD1A, CHRDL1, MARCHF3, SLC30A4, PLCXD2, BST2, RPL38, NOS1AP, SPIRE1, PACS1, BEND6, CCR1, ADAMTSL3, USP46, TMEM52, KLF11, STX7, RASL11B, CAMK4, NT5DC3, OAT, SORL1, RPP40, VASH1, AK5, SLC15A2, MMP28, CLCF1, CEP170, REPS2, DOP1B, RFLNA, GIMAP2, SH3RF3, PRMT2, NELL2, DERL1, CCBE1, NEIL2, CNTN1, KIF16B, PRKCE, NRG1, CAMK1D, CHDH, LRFN2, RHBDL2, SYT4, ZBTB4, ICA1L, BCAN, PNMT, LRRC3B, ABCC9, C15orf61, PTAFR, KLF9, CNMD, GPR22, PPP1R14C, HTR2B, PTPRD, GPR132, CIDEA, CD38, SEMA7A, FAM149A, ADTRP, MST1R, RCAN1, TNC, FLRT1, CYTH1, FRMPD4, LRCH1, SLC38A3, PLLP, WASF1, LMBRD2, NCKAP1L, LRRC36, CH25H, ZNF836, SCG5, ELMOD1, THY1, AGPAT3, DBX2, LIMCH1, HIGD1B, CLIP3, ANKRD36C, SEMA4G, RORB, PCDHB7, TCEAL1, CAMKK1, HTR1D, PITPNM2, PPEF1, TMOD2, HAPLN3, GNB4, RIPPLY2, SPRN, INHBA, FMNL1, CNTD1, PPM1M, ATXN1, KLF8, ZNF557, DSCAM, HS3ST4, MFSD6, GRAMD1B, PTPN2, PRKX, SH3GL3, PCDHA5, IRAK2, EPS8, SOBP, THAP2, CNKSR2, SULT4A1, ZNF37A, NPM2, STMN4, CSGALNACT1, CAMK2N1, FNDC4, LAPTM5, SMARCD3, PLXNA4, MLLT3, CDC42EP3, DLG2, PDZD7, FAS, WSB2, SMS, AVPR1A, IL17RB, DNAH10, ACAN, BAALC, GLRX2, GTF2H5, NMRK1, SLC26A4, PACSIN1, SLC35A1, KIAA1614, HEBP2, DMRT2, PAG1, ACSBG1, AP3S1, PIK3IP1, STXBP5, LGI4, SNTG1, CCDC92B, GPD1, NPAS1, COMTD1, HS3ST1, DAB1, SIRT2, NKAIN2, SATB2, ISLR2, TRIO, ZNF233, NKAPL, IGSF8, CDC42EP1, CDKL1, SGK1, MNDA, SLC44A1, CSRP2, NANOS3, A2ML1, TMEM44, PRR19, ACOT1, LIF, DUSP14, DLK2, HTATIP2, ADGRG2, PRKACB, ZNF540, TTC9, LARP6, LY6E, SLC6A11, SNTA1, RGN, TIAM2, SLCO1C1, TTYH2, PLCL2, THRA, ABCA3, PARP12, GNPTAB, PROKR2, PHF24, S100B, ZXDA, STX6, C17orf67, JADE2, RGS7BP, TMEM151B, PCDH11X, SLC41A2, VASH2, ALOXE3, GAREM1, TBC1D14, ASAH1, HKDC1, STUM, RNF182, LDB2, ATP1A2, IFIH1, TMEM181, SLCO1A2, ADRA2C, ZNF704, TTC28, GPR155, MTSS1, RAP2A, BCAP29, CAMK1, RPS4X, ZNF283, ZDHHC14, TLR10, VXN, TNFSF12, FAM13A, EVA1C, SERPINE2, KCNK2, MT3, WDR20, TRIM14, MEF2C, SLC44A5, PDIK1L, PTN, SLC26A7, DUSP23, NAPRT, PPP1R14B, ZNF470, GFAP, VLDLR, LY6H, ABCG2, GPAM, CYP4X1, CACNB4, ATP13A4, TLR1, B4GALNT1, CALM1, MACROD2, GNAL, DOK4, VWA2, ELOVL7, CSF3R, NECAB1, KBTBD11, KIF5A, NIPSNAP3A, PRELP, WDFY3, ZNF703, TNS2, CDH4, GRIN2B, INKA1, QTMAN, LRP8, KIAA1549L, MMP24, PPP1R16B, APC, IQGAP2, PTPRK, ZNF365, RAMP2, PIWIL4, MDN1, GABBR2, BEST1, TAFA2, KLF10, ZFP69B, MLC1, LYN, GPD1L, L3MBTL4, MYOZ2, HAS3, ATP2C2, TLE4, KIAA0319, CACNA1D, SNX32, RAP1GAP2, EML6, C2orf80, EPHA3, ZNF525, ARHGEF6, ITPR1, SYNGR3, TSPO, ANO4, TDRD7, GPR85, MYH4, CEBPB, SNAP25, CCER2, GAS6, SFMBT2, KCTD12, RAB29, ZNF415, CYRIA, TFPI, LYNX1, MT-CYB, RAP1GAP, SOX10, BEGAIN, KCND2, TRPM2, VSIR, KHK, TBC1D30, FHDC1, CRHR1, ADAM28, RETREG1, TOMM7, MESP1, IFI6, DEPTOR, XRRA1, CCNI, TMEM151A, SEPTIN4, FABP7, GRIA3, SMPDL3A, IGSF6, TSPAN2, CBR3, TCEAL2, FBXO9, SMG1, MYT1L, ANO3, MRM1, SH3BP5, HIVEP3, AKAP7, ITPRID1, HYCC1, TUBB2A, RXFP1, PTPRE, NWD2, MTMR11, BEAN1, KCNF1, HSD17B11, RBM24, DYRK2, SRGAP1, IGSF21, MPEG1, ST3GAL6, ZNF674, PCDHA3, TRIM47, MT-ATP8, VWA1, LRRC55, KCNV1, FRA10AC1, TMEM63C, PHLDA3, PTGDR2, SMOC1, SSX2IP, GAS7, ARPP21, FN3K, COTL1, DDX60L, OPHN1, NR2C2AP, SYCE1, PLPPR4, ABHD6, LGALS8, MPPED1, ZNF311, CNTN3, RASGRP2, IL27RA, GOLGA7B, PCDH12, TICAM1, DNAJB2, ZNF804A, DCBLD1, HLF, OAS3, P2RY13, CHST15, ATP1B2, PCDHA10, PPP1R3C, SHB, ZC3H12D, TEP1, FRMD3, FBXO25, PCDHA2, ZBTB18, DLGAP2, HRH2, CDCP1, CMPK2, PALM2AKAP2, CDKN2D, SPEG, BIN2, MB21D2, ATP2B2, TMEM240, RAB33B, RUFY2, CYTIP, ERO1B, PDZD2, MAPK11, ZNF181, B3GALT1, MAP6D1, MAST2, SLC4A4, SLITRK2, P2RX7, FGR, SOWAHA, THEMIS2, ITSN2, ZNF28, BLVRA, URGCP, FA2H, ANKS1B, PPFIA2, EXOC4, SOWAHC, KANSL1L, ST3GAL1, RPS24, BCAS1, SHTN1, RYR2, DENND2C, FAM3C, GABRB1, PLPPR1, ICAM2, SULT1B1, SAMD8, ZHX3, GNAI1, C1QTNF4, LGALS3, PAQR8, KIFC2, RAPGEF3, STOML1, DOK6, GCG, ALDH1L2, CNRIP1, CDHR3, SAMSN1, KIF26B, SLC66A3, NDRG2, JMJD1C, SLC8A1, PTGES, HPS6, TMEM102, RAI2, RGS19, TUBB4A, SOX15, CELF2, TRPC5, EMID1, FOXR1, DCLK3, SLC1A1, WWC1, ACVR1, SMARCA2, SPRY2, LNX1, SERHL2, SPTBN4, SPINT1, SLC1A2, NLRC5, RHOJ, C1orf115, CD37, SPMIP8, LVRN, PENK, PDP1, A2M, ITGB2, PLXNA2, SMIM29, SLC25A41, PAK5, EEF1B2, SCRG1, YPEL4, GFOD1, DPP6, JPH3, CXCL16, OTOS, CCDC88C, SETD7, CD84, SUN2, ENC1, HSPA8, SYNJ2, SYNC, DUSP2, GPR34, DGKA, OBSCN, TAGAP, NTN4, RHOV, FBXL3, FCHO2, LDAF1, SNCB, ST6GALNAC6, CHAC1, ADRB1, COL9A2, TACR2, RASSF2, DAPK2, ADCY1, SYBU, FBLIM1, STK32C, ZNF468, TGFB2, KCNQ4, GPM6A, HCN2, GABRA2, ZNF780A, RTN2, CD47, ARSF, AQP4, GPRIN1, PDE1C, TBX6, ARFGEF3, TRIM7, CABYR, SORBS2, KCTD16, TRIM9, ATXN7L1, PLCL1, SFXN3, SCUBE1, CADM3, NPAS2, KLHL8, FAM171B, C19orf38, LRRC2, VWF, KRT31, APP, SCN2A, INPP1, KCNJ3, MT-CO1, THBS1, ETV5, KBTBD12, ZNF33B, GREM1, SC5D, OR2C1, ZEB2, NRIP2, SYNPO, RTN1, CPT1A, ADHFE1, NFIX, MYLIP, HTR7, STARD5, UCHL1, EOMES, NCDN, NEUROD6, ARRDC4, CLMP, ANGPTL1, ZNF565, CLVS2, CDK5R1, GJC2, TMEM120A, PITPNC1, TNR, OPTN, NEU4, JAG2, ADAMTSL2, ARHGAP23, FGF11, MTURN, CBFA2T2, UNC5A, HES7, AKAIN1, CAV2, PSD4, SLITRK4, SHISA9, BHLHE41, CBX7, ADAM11, AZIN2, RNF180, LYPD5, PHACTR3, B3GNT4, SHFL, ZC2HC1A, THRB, KLHL32, KCNQ5, ADRA2A, NEFM, PLAAT5, DNM3, NDEL1, BMAL1, VAMP2, ALS2CL, ERBB3, PFN3, NXPH3, FAM110D, NAAA, ZNF454, PXDC1, LIMA1, MARCHF4, ST6GAL1, SOWAHB, SYNGR1, HEPACAM, CAMKK2, TBX3, RPRM, CNDP1, TRPC7, LENG9, PPFIA4, ZNF302, PCLO, RTN4RL1, CPVL, ZNF793, SEZ6, ARHGAP31, ANKRD12, FAM228B, MOG, TMEM150C, SH2B3, PRKG2, CCDC71L, PRKAR1B, CPLX1, TLR3, TCAF2, CSMD2, JMJD6, THBS2, MT-ND1, FAIM2, KIFC3, HERC6, CMTM5, NAV3, SIGLEC10, HOMER1, PPP2R5A, RCVRN, PALMD, MCF2L, SRGAP2, ZBTB38, TMEM171, GRM3, NXPE2, ANKIB1, CCDC149, KCNK12, CHL1, MN1, PLPPR5, OTULINL, FAM131B, FICD, SSBP2, HCK, ATP6V1G2, SLA, CCL19, SPARCL1, APOL4, EPHX4, TRIM21, DOCK9, ZBTB47, UBE2QL1, ELFN2, NFAM1, ZDHHC22, CCNG2, TENM4, YPEL3, TTC9B, ULBP1, SHANK2, NEUROD2, CX3CR1, NOL4, PARP9, FAM241A, ERICH3, CRYGS, DPY19L2, FAM81A, TRIM22, ITGAV, SCN4B, RASL10A, NEIL1, ITGAX, CNKSR1, AMN1, ARHGAP21, TGFA, CSF1R, ARL9, TSPAN14, TFEB, EPHB6, GRM7, SPRY4, ITGAM, SDCBP, RGS17, ERICH5, SLC2A9, PAK6, RIMS4, IL12RB2, KLHL2, FZD4, RPS13, GPX3, KCNC4, NMBR, IL17RD, MYO16, PPP3CB, PSD, ANK2, SH3PXD2A, ARPC5, CYP2E1, KCTD13, PANX2, CDHR1, PRR16, KRT34, CLVS1, ANKRD44, NUDT4B, FBXW7, CLMB, STXBP1, SYNE1, CORO2A, NPB, SEZ6L, MYO9A, SPTSSB, PTK2B, HTR1A, CSDC2, TMEM108, CCDC50, FADS3, ADRB2, CAMTA2, FBXO6, GATM, CHRNB1, SEL1L3, ACSM5, PROKR1, EGFR, TMEM54, ZNF285, RAB40B, VSNL1, TMEM130, RAMP3, EVI2A, STK31, PCDHA1, PCDHA9, DPY19L1, RASGEF1C, NBL1, RPL37A, KCNMB4, DUSP19, MCUR1, OLR1, PRKCZ, TRAK2, CHI3L1, CTTNBP2, GRB14, PDGFRA, ARL8A, NTM, PIK3CD, NRXN1, SPRYD3, MSRA, CHAD, LMO4, CNR1, MAP3K5, TXNIP, OTOR, DPP4, FBXO30, IL17D, CDH11, HERC3, CD8A, ZNF841, SIGLEC8, OLFM2, IQCJ-SCHIP1, CCDC28B, MGLL, PEX5L, RGS6, LMO7, TRIM3, ARHGAP20, GAB2, FLRT2, ZHX1, NFIC, SHISA4, PLA2G12A, PALM3, PIK3AP1, PTPN4, IPCEF1, SLC22A23, DYNC1I1, CST3, MAP1LC3A, CDKL5, SCNN1G, KCNIP2, FAXC, MC5R, TOR1B, GCNT1, TANC2, PCDHB4, BID, CAP2, GRAP, MT-ND4L, ROBO2, MT-ND5, NIPSNAP3B, TMEM132B, TMIE, POU3F3, TREM2, BHLHE22, ZBTB6, CAV1, BRME1, DHRS9, TMOD1, ANKH, MT-CO2, CTSF, JAKMIP3, CAB39L, ZNF91, ARHGEF3, FYB1, SH2D4A, SLC25A18, CUX2, ELAPOR1, BBC3, FRMD4B, ADCYAP1R1, TGFB3, TMEM14A, EEF1A2, SNTG2, CYS1, SLCO4C1, FCGR1A, ZMYND15, IDS, DSEL, RASGEF1A, PLPP4, PTH2R, ADGRG6, OSTF1, ZNF860, ADD2, TIMP2, NHSL1, PARVB, NRP1, DIO2, NMT2, PCDHB6, SNAI2, RRM2B, WDR86, RNF112, TSPAN1, NDRG1, CORT, HIVEP2, N4BP2L1, NBPF3, MT-ND3, XAF1, ADORA1, KLF7, LRRTM2, OSBPL6, CRACD, CALN1, SAT1, SEMA3E, ADGRB2, SLC13A5, FAM167B, SCN2B, PARVG, HVCN1, ESYT2, TMEM158, APOL3, WIPF3, NMNAT2, ACVR1C, TBXA2R, IL1B, CDH3, FABP3, NPNT, DTX3L, PLCB1, GRK4, ID2, C3AR1, HOPX, IFIT2, ACE, PDE2A, CDKL2, HTRA1, NBEAL1, IQSEC2, MT-CO3, ST6GAL2, SPTAN1, DACT1, SH3GL2, LINGO1, TRIB3, PSMB8, GABRA4, C3orf80, MUC3A, GPD2, FBXO31, C2orf72, GPR37L1, RHOU, HNMT, BTBD8, FCGR3A, HCFC1R1, TTLL7, C17orf107, IFI44, SLC7A11, SLC6A12, TAP2, NDP, FPR1, PRDM8, ETV1, CASP1, PRSS12, C20orf203, RPL26, MMD2, PYGO1, RPL32, LAT2, PDE4DIP, CLDN6, SLCO2B1, PRKAG2, BOK, SORBS1, WDFY4, MT-ND4, MARCHF2, ULBP2, PPP3CC, PPM1J, TSPAN7, APBB1IP, MLIP, GNAZ, NCS1, STYK1, SLC31A2, ATP10B, OR7D2, WDR47, CABP1, FAR2, LILRB4, HELB, VSIG4, FNBP1, SLC52A3, FKBP1B, COL20A1, MMAA, NUDT4, WDSUB1, EZR, CLEC3B, BLOC1S3, ZNF84, EML1, RAC3, DGKE, C8orf34, ACTN2, DLGAP1, ZNF471, SV2B, HACD2, NPY, MATK, CHRM1, STX3, SRD5A1, MYBPC1, ZCCHC24, PPFIBP2, ABCB1, FAM117B, FAM217B, NCK2, STMN2, DOCK4, SCD5, DOK5, RIMBP2, MT-ATP6, HMX1, CHSY3, FUT4, RALGAPA2, OR1F1, TOP1MT, FOXF1, TAOK3, GLRA2, FABP5, USP31, SLC1A3, MAFB, IRF8, SGPP2, ACSL5, C3, SLC26A1, GPR17, TM4SF1, TBC1D10A, CPE, CASP10, ITIH5, ASXL3, CARMIL2, GPR153, TNFSF4, HECTD4, LYSMD2, RGL1, RHCG, TAFA1, PDGFA, LRRC7, ZNF662, B2M, OSTN, KHDRBS3, PLEKHM1, NTSR1, KCNN3, ANKRD24, SYN1, EVI2B, SSTR2, RGS21, P2RY12, AGAP2, SESN1, DISP3, LYPD6B, TNXB, GAS2L1, ACTR3B, PCDHB10, GDA, LPAR5, SH3BP2, ARHGEF5, RAB12, CEP85L, BATF3, STAC2, NME2, REEP1, ZNF583, SEPTIN5, ZNF573, NDUFAF2, SERPINI1, DLEU7, ZNF555, RBM11, RASD1, ZNF341, RFLNB, COBL, CD53, PCDHB5, NCEH1, ATF5, TMEM74, CD83, ACADL, RUBCN, RBFOX3, TMEM229B, UPK2, TSTD1, KCTD21, AOAH, TWF2, CAMK2G, LGALS9, NLRC3, ZNF547, JAKMIP1, HR, TAFA5, FMNL2, ICAM5, TM6SF1, ELMO1, C1orf216, FAM13B, SLC9B2, SERGEF, MT-ND2, BTN3A1, SRARP, FGF12, MMP11, HHIPL1, TRIM67, CHD3, SPPL2C
Column: 42003_2025_8070_MOESM3_ESM.xlsx-1_12_46_XX_15-17wpc_v_CS22-23-Unnamed_1

Genes (1922): P2RY1, PREX1, LRRC8B, DAB1, FEM1C, FAM131B, ZNF565, EPB41L4A, DOP1A, PIK3R5, LITAF, BST2, IFIH1, SCHIP1, PLCB4, QTMAN, SLC4A3, IRF5, ST8SIA1, LGI4, TLR1, COMMD2, VASH2, SAMD8, FHDC1, KHDC1L, FAM234B, ST8SIA6, CCDC158, CAMTA2, KRT1, WDFY3, PLEKHA2, RAB6C, TMEM151B, ATP6V1C2, AGO4, ATP6V0A1, SP140, LMTK2, PRICKLE2, FAM151B, SIGLEC10, PIK3AP1, ZCCHC24, PIGZ, MAPK8, GRIN1, IL1RAP, SYN1, DTX3L, LMBRD2, CCDC28B, TRNP1, KRT31, SEMA7A, YPEL4, EVA1C, KIAA1614, SCG5, GPRIN3, RAB12, GLRA2, MTMR7, ZNF124, RUBCN, ARG1, CERCAM, WDR44, CLIP2, LY86, GRIN2A, NFIX, NDRG2, ENTREP2, PTPRO, PRMT2, HAS3, PLCL1, FADS3, BACE1, MNDA, GLDN, CDHR1, SLITRK4, TMIGD3, SERPINA6, MPEG1, B3GALT1, KLHL29, PRSS12, LAPTM5, IL6R, CDC37L1, SLC25A43, SATB1, OSTN, CCRL2, RPS29, SLC40A1, LSM11, SLN, GCG, PHYHIPL, P2RX7, STOML1, SH3BGRL2, PCDHB9, PRKCD, ARC, ADCY8, ANK2, MIGA1, MOG, CAMSAP2, NBEAL1, DYNC1I1, CALM1, FAM13B, ADGRE2, HGF, RRAGB, FGD2, BEAN1, TTC28, COMTD1, RTN1, PJA2, CD180, PPFIBP2, GPD2, DENND2C, SDC3, PSD2, YPEL3, UPK2, EEF1A2, VTA1, DNAAF9, FBXL3, KLF8, CARD11, C1QL1, ASXL3, SCN2A, THRA, HEBP2, SORBS2, KIFC3, MYLIP, ARPP21, FBLIM1, PIK3C2G, S1PR3, AFF3, KIAA0408, ADHFE1, PLD1, AMER3, CHRNB1, STUM, PDIK1L, AFP, CCNI2, SEMA6C, FCER1G, N4BP2L1, PCDHGC3, MFSD6, ADAP2, PACS1, ZNF25, DLG2, TIAM2, GPR75, VSTM2L, GPRIN1, SOX15, NIPSNAP3B, C2orf80, KLHL4, SUSD1, ZBTB4, GDA, CABYR, NCEH1, MCF2L, ALDOC, VSIG4, PKIA, LNX1, DLGAP1, ATP1B1, CEBPB, PCDHA3, DIP2C, JUP, AGPAT3, ERICH5, JAZF1, ABHD16A, ABCG4, ANKRD52, CDH3, ANKIB1, NCDN, NCOA7, NDFIP2, DOCK4, HNMT, PCDHB7, GNAQ, SPMIP8, RGS11, ZNF701, PLEKHM3, L3MBTL4, GLIPR1, HPSE, RNF14, INKA1, ADORA1, WBP2, GDPD5, SYT16, GPR158, GNAL, SPRYD3, SNRK, PCDHGA12, KHDRBS3, NR2C2AP, PPP1R9A, ENC1, NSG1, DNAJC6, CALCOCO1, ICA1L, HID1, SCN9A, PKD1, NLRC5, MTSS1, DCAF4, ANKAR, CYTIP, ACADL, SLC2A6, TRIM23, CD4, NUDT4, ZNF630, ITGB2, GPX3, PARP9, P2RY12, CX3CR1, SMIM29, CXCL16, DCLK3, PDE4D, LRRK2, PPP3R1, BTBD10, SPSB1, DHRS9, HECTD3, CHN2, RAC3, IDS, STX3, SLC16A7, TM6SF1, ZEB2, MYO16, MAF, TSPAN7, ANKMY2, NALF1, FOXR1, FGF5, HYCC2, GSTM3, IPCEF1, CDKL1, SYT4, MTARC2, IGSF22, PIK3IP1, OPHN1, CH25H, POU6F1, SLC35E2B, SPP1, TM4SF1, CAMKK2, GLRX2, ZNF556, RPRML, PCDHB2, RNF103, CLVS2, HBEGF, ELAVL2, ADCY7, RBFOX3, STK32B, ARHGAP20, RNF24, SNTG2, TMEM175, CDK5, LAT2, PLPPR5, DSCAM, KLHL14, ITPRID1, ZNF708, AP4S1, MEF2C, PREPL, SELENOT, ZC2HC1A, ACSBG1, LIMCH1, STX7, RASL10A, PDGFA, REEP2, CDCP1, POU3F2, MLLT11, PPM1M, KCNIP2, USP31, ZBTB41, ARHGEF6, TSPAN1, PCDHA8, WDR47, SLC25A18, SPINT1, OLFM2, C15orf61, SAT1, KIFAP3, SPOCK1, CD44, ABCC12, BTBD8, TMOD2, SEL1L3, FAM228B, GRIA2, TAP1, CTTNBP2, PIK3R1, COBL, AIG1, ELOVL4, FCN2, RGS17, DMRT2, SYT13, CD53, RAB11FIP4, MYCBP2, SMOC1, VLDLR, SETD7, AVPR1A, PARVG, TACC2, SHTN1, MAN1C1, PCDHA2, TMT1A, SPPL2C, SMIM13, RYR3, LAIR1, NRIP3, KIF3B, PCDHGC4, GAB2, STX6, HOPX, PCDHGA5, FAM131C, NOL4, B2M, INSM1, ZNF674, SASH3, ZNF627, SH3BP5, SV2B, RUFY3, SPATA9, LRRC8D, CACNA2D1, FOLR2, TLR6, ADCYAP1R1, TIMP4, RHBDL2, BEGAIN, PRKX, CD47, FAS, ZNF841, ZNF804B, CNTN1, NGEF, ABCC9, LPAR5, GABRB2, MLIP, TMOD1, KCTD12, ZNRF2, CMPK2, CASTOR1, SLC22A23, ZNF169, UNC5D, S100B, DCLK1, MPC1, TES, CLIC2, NPAS2, SHOC2, GNAZ, KCNK2, CRYBB1, NMRK1, PIK3CA, IL7R, FLRT1, TSHZ3, NRG3, SLCO4C1, REEP1, LMO7, SGK1, ZNF365, KBTBD12, P2RY14, GPR17, TNFRSF9, GPR22, DOP1B, FBXL2, SMIM8, SH3PXD2A, ARFGEF3, ZNF221, ZNF415, KLHL38, CLVS1, ID2, SEPTIN3, NRXN1, ZNF14, TP53TG3D, CD300A, PCDHB6, ZNF573, FRMD4B, ANKDD1A, SPTAN1, ZNF611, CCDC159, CYTH1, PRLHR, GMFB, TMEM35A, MACO1, AHNAK2, CKMT1B, NIPSNAP3A, BICRAL, STXBP1, MAPRE2, YWHAG, RASGEF1C, THAP2, SELENOW, UNC5A, MARCHF3, CNKSR2, LY6H, JMY, KCTD13, CHST15, KCTD21, FCGR3A, DKK1, TACR2, ADPRM, SGCG, GPR68, KIF3C, SRM, RNF19A, CIDEA, ZNF557, PCDHA5, RNF182, KLHL32, SYT6, PLXNA3, CD83, HTATIP2, DSCAML1, KIF5A, SLC1A1, RNF144A, RAB4B, DOK4, GABBR2, OMG, STXBP5, SHANK2, RAMP3, GRK4, ANKH, CLASP2, GPR34, DLK2, PALMD, NPM2, LRRC7, SNX7, NCK2, NPB, TCAF2, OAT, USP46, SPTSSB, SGTB, FAM13A, MPPED1, PTH2R, DISP2, GABRB1, PITPNM2, KIDINS220, SH3RF3, DDX60L, PDZD2, TMEM54, SNAP25, SLC52A3, CLEC7A, RAPGEF3, SSBP2, IFI16, ADGRG6, XKR4, KALRN, MBLAC1, CRYGS, A1BG, CBR3, ME1, CAMSAP3, GRM5, TNFSF12, RAB33B, SCNN1G, CTNND2, PSMB8, SLC13A5, SYK, MYOM2, TRDN, PRKAR1B, TMEM192, VSIR, ATP8B4, KCNQ3, ITGAL, NRG1, AAK1, RUSC2, CPE, FRMD3, FGA, BCL6, NDP, ZNF534, PGBD4, COL19A1, FABP7, MACROD2, GARIN5A, THBS1, DPP6, PACSIN1, ACSM5, NRSN1, SNAP91, GCSAML, SEZ6L, IL12RB2, RPL21, FCHO2, ZBTB8A, IQSEC2, SYNGR1, ZNF224, CAPN1, NECAP1, MARK1, SPI1, SLC31A2, SMKR1, MARCHF4, CLEC4G, SRD5A1, C3AR1, EPHX4, APC, LARP6, PCDHB4, PHACTR1, LMO3, ZBTB8B, MMP11, MINDY3, TSC22D1, CEP170B, MB21D2, CAP2, MCTP1, AOAH, FAM117B, CCDC71L, AZIN1, HIVEP3, ANO4, WSB2, ZNF91, ACTN2, FAM3C, SYT1, SUCNR1, HKDC1, FGF11, ARL10, ABCA3, IFIT2, RAB2B, CACNA1D, RIMS1, MAPT, GNB4, CRHBP, TMSB10, ZNF285, GRM7, KCNJ6, ZNF382, TRPC7, IRF8, LIN7C, CD9, CSMD3, YPEL1, MOXD1, NAV2, BCAP29, SLC66A3, PLPP4, PDE4DIP, GLS2, EVI2B, CAV2, APOH, NR0B1, ARL17A, DNAH10, NTN4, REPS2, SMIM14, N4BP3, FBXO30, FAM217B, KLHL36, CLIC5, CNMD, ARHGAP18, GFAP, GRM3, EIF2S3B, CRHR1, AMN1, MAP3K5, FCGR2A, MAL2, RUSC1, SYP, ZNF469, ACSL4, CACNB3, C20orf203, RPL26, BIN2, TRIO, PRDM8, A2ML1, ZBTB47, SOWAHB, CPEB4, SPRR2D, PBX1, ITPR1, GRP, TRIM58, RPS13, CCL19, AMER2, CHAC1, ZBTB6, POU3F1, CSGALNACT1, SP100, NRP1, ZNF454, YPEL5, S100A1, ZNF471, KIAA1549, F3, ZNF555, ZHX1, DGKA, SYNPR, CYTH4, DNAJC18, PRKAB2, ZNF713, CCKBR, GPR37L1, MPP3, LYRM1, SLCO2B1, TMEM158, MYH4, INPP1, NKX3-2, NREP, IFIT3, SLC8A1, CCDC186, LMBR1L, AKAP11, HCFC1R1, LYST, HIGD1B, CAMK1D, PGBD5, NCALD, FRMD4A, ZNF81, B4GALNT1, RNF207, PDE1C, ARRB1, HCK, APOL6, APP, GNAI1, UNC13A, RNF125, PPM1K, SCG3, RPL32, SULT4A1, ZNF300, MN1, EML1, ERAP2, TCEAL2, LRRC39, ZNF704, CNDP1, BASP1, IAH1, SLC6A12, RAP1GDS1, PLCH2, ANKRD24, NYAP1, WNT2, IGSF3, FGG, CNRIP1, P2RY13, TMEM14A, GPR153, MAP6D1, SLC25A30, PHF24, ATL1, TEX2, GPD1, AGT, HTR1A, KIF21B, PCDHB5, KCNMB4, BHLHE22, KIF26B, PLPPR2, PRKCZ, CCR1, VMAC, APC2, NEURL1, MMAA, CACNB4, GOLGA7B, PLPPR1, ADAMTSL1, THBS2, ARL9, TAL2, BACH2, ZNF699, LUZP2, TMEM229B, RBM24, MYO5A, ARPC5, BEX5, CKMT1A, CD84, HIP1R, LRRC63, SCAMP1, CD86, PPP1R14C, NDEL1, NAP1L2, PLCB1, MSMO1, B4GALT5, NFASC, JAKMIP1, ZDHHC22, SLC45A1, SLC9B1, ITPR2, FRY, SHISA4, EDARADD, PPM1J, CCNI, SNX16, CBLN2, CAMK2G, NYAP2, RTN2, PSD, RUNDC3B, CPLX1, WIPF3, BRME1, ZNF578, TRIM14, TFEC, AP3S1, ADD2, HYCC1, MFAP3, ZDHHC2, ZNF468, ZBTB37, DCX, ADRA2A, CCBE1, MATCAP1, PTGDR2, RPL39, ITIH5, WASF1, HS3ST4, TMEM130, FUT7, ROBO2, DOCK9, FBXW7, SEPTIN5, RPL37A, RSAD2, RPS18, CORO2A, AHDC1, SCN4B, TMEM240, GFY, KCND2, LIN37, ZNF417, ABI3BP, SORBS1, CTIF, HECTD4, TMEM108, CDKL2, SAMD9L, TMEM150C, OSBPL6, GLRB, VIP, RPL38, CLMP, RUBCNL, FAM241A, PCDHA11, INSYN2A, TMEM271, MT1M, PTPRN, PARP12, NXPH3, ZNF836, KCNK9, KIAA0319, PHC3, LPL, ROBO1, OAS3, VWA2, SLC15A5, MYL12B, VMO1, GRID2, ALDH1L2, FAM8A1, CCDC149, PLPPR4, ZFAND2A, TMEM50B, CPVL, OPTN, SPTBN1, SLCO1A2, ADAM22, SNX32, EMID1, GNG7, RUFY2, SIRT2, GPM6A, DAPK2, ACSL5, ZBTB18, SEMA3E, ZBTB34, PCDHA6, SHANK1, CELF2, MEGF9, SCARB2, SLC7A11, GPR12, GUCY1A2, PPFIA2, GRB14, SMARCA2, ST3GAL1, BAALC, DDX25, GAS6, GPD1L, PLXNA2, GC, PRKACB, RAI2, CPEB3, PCDHGA7, GADL1, BCAS4, GAREM1, CDK19, SATB2, CLMB, PTPN5, CNR1, ANO3, CRYM, GNE, ARHGAP15, PSMB9, RHOB, PCDHA9, KRT34, ATP13A4, PCDHB12, MLLT3, CACNA1I, CDC42, CD38, MTMR9, RFPL1, RAB39B, PNPLA8, AQP11, ANKS1B, RGN, EEPD1, TBX3, TGFB1I1, DERL1, ZNF774, SBF2, TGFA, C1QC, STMN2, TFCP2L1, RAP1GAP2, VSTM2B, PCDHB10, CDC42EP3, STARD5, ANKRD46, SHISA9, LRATD2, TTC9B, EPHA3, MR1, ABCG2, CACNG3, PLD4, SLPI, SLC35C1, TTYH2, CBLN4, PCDHA7, ZNF283, POLB, SPRED3, GPAM, ADGRG2, CSF3R, CCDC24, TOP6BL, ATP6V1G2, CREBRF, F12, SLC26A4, CYRIA, LILRA2, SESN1, SLC6A11, RXFP1, TAGAP, DLGAP2, ZCCHC14, RBFOX1, PANX2, RIPPLY2, KLHL8, SLC2A13, SEMA3C, CARD6, RPL29, KRABD2, RAB6B, GNG8, NCAN, UPP2, PTPRR, CCDC32, MDGA2, SPRY2, FABP3, CELSR3, CFHR1, PID1, CLEC3B, LRRC3B, VAMP4, PDE8B, ZBTB38, IRAK2, WDSUB1, FBXL16, PARP8, PRKAR2B, AIF1, NAAA, KCNV1, CAPN5, ANKRD12, LINC02798, CD8A, NTM, RASGRP2, AKTIP, TREM2, ZXDA, FNBP1, PTAFR, PRKG2, AKR1C1, ULK2, HTR2B, WNT10B, SH2D4A, MYO15A, TRAK2, LMBRD1, SPIRE1, RAB6A, SYN2, LGALSL, PFN3, GPR155, ARHGEF3, TTC9, KCNJ3, GNG3, NUDT4B, SMARCD3, CDKL5, CTXND1, TRIM2, RAB3A, ELMO1, CPNE8, AP3B2, RALYL, PPP2R2C, TRPM2, TNIK, LRRC2, HSPA12A, NMNAT2, TNFRSF21, LCP2, RASL11B, SRRM4, ZCWPW1, GPR85, HAVCR2, NDRG4, ARSF, SHC4, HR, C8orf34, NDRG1, FTH1, TLR3, DPY19L1, WDR86, FYB1, HSF4, MAPRE3, GPR137C, REEP5, SLC12A6, KPNA5, CDKN2D, ZMYND15, LINGO1, PPP2R2B, PLCXD2, ANKRD53, C1QTNF4, ERICH3, TLCD3B, PCLO, BRINP1, PROKR2, PCDHGC5, PCDHGA3, OBSCN, GMIP, FBXO28, ZNF570, MAST1, FABP5, IL10RA, HMGCLL1, SAMD9, SEZ6, PRKCE, SCGN, SLC41A2, CPM, RNF180, EXOC8, MUC3A, SLC2A9, HES7, ADAM11, ARAP2, ZFP69B, TIPARP, SELENOM, HRH1, TNS2, HTRA1, PRKAG2, DOCK8, SLC15A2, RAB30, SLC26A1, KBTBD11, FAXC, NEIL1, SLA, MYO1C, LACC1, LMO4, PTPRE, NAV3, MAP3K10, JPH3, SLC8A2, SLC7A7, OLR1, CNTNAP3, PPP1R16B, JPH4, B3GNT4, COTL1, MBP, ACVR1C, GRB2, KREMEN1, KCTD16, TTLL7, XAF1, IL12A, MESP1, WDFY4, GLRX, GABRB3, STX1A, HPCAL1, THRB, PLA2G7, PAK5, RBFOX2, LDB2, DOCK3, ITGAX, GNPTAB, EFEMP2, BID, TMIE, PLK2, PSD4, ADTRP, NFIC, CARMIL2, TUBB2A, SCRG1, NELL2, CCDC126, SLC10A5, ANKRD36C, C3orf80, MTMR12, SGIP1, SCN3A, SRARP, NOS1AP, BHLHE41, EEF1B2, ICA1, TBC1D30, PCDHA1, CORO1C, TUBB4A, PLCXD3, XKR7, TRAPPC2, NETO1, OR2W3, DDIT3, SPRY4, FPR1, PINK1, SORCS1, CAB39L, FAM81A, HEPACAM, SLC60A1, FMNL2, CALN1, ACSL6, PCDHGB1, ZNF860, TRIM69, MYO1F, SEPTIN4, HLA-B, LRCH1, PCDHGB3, CSRNP3, TMEM63C, HIVEP2, APBB1IP, SLCO1C1, ARHGAP21, PTPRD, NMT2, PODN, MCUR1, ZNF883, CCDC136, COL20A1, MMD2, TRIM9, ALOXE3, OSBPL5, RGS7BP, CDH4, PAG1, WDR20, EGFR, SERPINE2, C1QA, TNR, ASNS, SERHL2, GPR146, MGLL, SLCO3A1, TCP11L1, SERPINI1, NBEA, ADRB1, RUNX1T1, SNX31, PTPN4, RTN4RL1, SNX22, RAB29, ADCY2, PCDH11Y, SPRN, VAMP2, PAK3, ZCCHC18, CASP1, TRIB3, RBP4, CSRNP2, SYNGR3, PXMP4, GGN, SH3GL3, CAPRIN2, ANKRD30BL, RASSF2, EPHA5, ME3, RFLNB, TBX21, FBXO41, HCRTR1, ATXN1, SMPD3, MMP16, FNDC4, CLCF1, MGST3, HCN2, FAM149A, GRIN2C, MYOZ2, CAMKV, BBC3, ANKRD33B, ZNF304, ALS2CL, TMEM217, KCNQ5, PPP2R5B, CAMKK1, FAM163B, ELMOD1, PCDH7, SMPDL3A, RGS7, CRH, LCP1, CSMD2, SORL1, FGF1, OR1F1, FHIP2A, SERPINA1, GALNT9, SLC1A2, AGAP2, MAPK8IP2, RAB9B, CASKIN1, FAM135B, GJB2, APOC1, ZNF804A, JAG2, KCNAB1, ZNF83, PDP1, FRMPD4, PPP1R18, ATXN7L1, TAFA1, TNFSF8, RPS4X, GAS7, SMIM18, ZNF540, TAFA5, OTULINL, MROH1, KLF7, CES5A, RPS11, CYP2E1, CBX7, AP1S2, STMN4, MYO9A, CD37, CHRDL1, PROKR1, TCEAL1, TMX4, AKR1C3, CPT1A, SYNJ2, RPRM, TUBA1A, CPEB2, SCAMP5, GRID2IP, SHISAL1, TLR4, DACT1, RIPOR1, DIPK1A, IL1B, PAX4, AFAP1, RCAN1, RNF150, TMEM71, GNG2, FOXF1, GRIN2B, WNT16, PCDHGB2, MATK, CCDC175, LIMA1, CDC42BPA, CES4A, KLHL2, ZHX3, TC2N, ST6GAL1, ESYT2, ETV5, SLC8A3, ZNF181, JADE2, CHGA, SOBP, GSDME, MEGF11, FBXO6, NETO2, CADM2, UNC79, HCN1, ZNF233, PCDH11X, KIAA1549L, CDH1, DOC2B, FBXO44, FLRT2, C1QB, FBLL1, BOK, EIF4A2, ARL8A, DPYSL3, NR4A3, ATP9A, TMEM132B, NCS1, CNTN3, PHACTR3, LRRTM4, SRGAP1, STX12, CHI3L1, TOMM7, ANKRD44, ZNF793, KLF11, DSEL, HERC5, TIMP2, CLIP3, TRIM22, OTOR, SLC9B2, TFPI, CEP126, CCDC50, IGIP, ST8SIA2, PLXNA4, MANEAL, HERC3, CHRNA4, TAFA2, CSRP2, FAR2, CSDC2, GRIA3, BMPR2, HHIPL1, LGALS3, NHSL1, CTSS, BEST1, CILK1, SECISBP2L, GPR151, BLOC1S2, KCTD7, LIF, DUSP19, NECAB1, CSMD1, APBA1, ERO1B, PCDHA4, ARHGDIG, LRP8, KIAA0513, TYROBP, FN3K, UBASH3B, VXN, CHL1, KIFC2, SIGLEC8, DENND4A, NANOS3, ZNF383, SCRT2, AJM1, RAP2A, TMEM59L, PRELP, MAST2, APOA2, GJB6, ZNF575, OSTF1, TMEM63A, ZNF641, SOWAHC, PCDHGA4, RPL24, DOK6, EIF5A2, SH3GL2, DIO2, RGS6, MYBPC1, CBFA2T2, CRTC1, PDCD1LG2, DEPTOR, ITGAM, GDAP1L1, CHAD, KCNF1, ATAT1, ZNF780A, GTF2H5, SRGN, SEMA4G, NKX2-2, S100A16, SLC11A1, SMIM10L2A, HACD2, ZNF506, C2orf72, NEFM, NEUROD2, CELF5, HS3ST1, TLR10, JMJD1C, SPRYD7, SH3KBP1, SLC9A9, STX1B, ZNF385D, INHBA, SNORC, TGFB2, NWD2, PLLP, SOX10, FGF10, QSER1, ARRDC4, NRG2, CAMK2B, CTTNBP2NL, TNC, ATP8A2, PILRB, CSF1R, UCHL1, FBXO25, NR4A2, DHRS12, TAB3, MAP2, IGSF8, NPAS1, RRM2B, SH3BP2, LHFPL5, IL27RA, TMEM120A, SDCBP, HSPB6, JHY, ZNF154, G0S2, DTX1, NFAM1, NPY1R, PRR16, NAGK, FKBP1C, NDFIP1, TRMT9B, ACE, FBXO27, GFOD1, LILRB4, ABLIM1, HSD17B11, GARNL3, PITPNC1, IRAG2, RORB, SEMA6D, SLC5A8, C1orf216, HEATR5B, FRRS1L, ADAM28, RHOV, KLF10, STAC2, SERF1B, RIMS4, PIWIL4, ASAH1, KCNMA1, RAB33A, C4orf33, BCAS1, TP53INP2, CACNA1B, SYCE1, TRPC5, SERP2, ZNF583, TANC2, C3, CUX2, DPP4, CADM3, UBL3, CDK5R1, CEP170, ADAMTSL3, TAOK3, RYR2, CAMK2N1, IGSF6, GPR132, FMNL1, LGALS8, GBP4, SCUBE1, TMEM171, EML2, CNKSR1, TRIQK, GPR37, TRIM67, TSPAN2, LDLRAD4, PEX5L, PCDHA10, CNIH3, ATP2C2, SLC35A5, SGCB, B3GALT2, PRRG4, IFI44, DGKE, OSBPL10, PPM1L, DISP3, SCD5, EPHB6, KLHL1, ELOVL2, SLC30A4, MTURN, PTGDS, MSRA, BMPER, SCIMP, LILRA4, PARVB, RWDD2A, LDAF1, PHLDA3, BCL2L10, LIN7B, ELAPOR1, TICAM1, FZD4, DEGS2, ST3GAL6, TRIM3, DKK3, SNTG1, LRRC55, LONRF2, TBC1D10A, KCNQ4, CRACD, NUDT14, PXDC1, DMRTB1, FCGR1A, DACT3, CHSY3, AP5B1, NCKAP1L, VSNL1, DUSP2, PENK, FKBP1B, YPEL2, HRH2, DNM3, HOMER1, RIMBP2, TDRD9, MNMIP1, CDC42EP1, SYNE1, MAP1LC3A, FAM110B, SOWAHA, BRSK1, CCSER2, CCDC90B, SERINC1, AKAP7, EPS8, RETREG1, BCAN, TSPAN14, SAMSN1, ZFP37, TSLIG3C, SWT1, SYBU, EVI2A, TMEM74, LRRC66, NUPR1, TMEM119, SFXN3, RHCG, PPP3CC, CYP3A7, NEUROD6, CCNG2, NPY, TMEM62, NTSR1, SHFL, CHIT1, LRRTM2, ZNF222, LYPD5, ARL15, PPP3CB, SSTR2, SMIM43, OR7D2, PIK3CD, TIRAP, C17orf107, BSN, ATP1B2, CEP15, SEC11C, DOCK10, TMEM44, CCER2, TRIM36, UBE2QL1, NKAIN2, CHRM3, SLITRK2, GRK3, CERS6, GLRA3, ATP2B2, CYBB, MMP24, ITFG1, MYT1L, GRAMD1B, KCNC3, BACC1, PIANP, FBXO9, PNPLA1, BEND6, C4orf50, ACVR1, MAST4, TLR7, ADAMTS14, FGF12, FAM161B, PCED1B, STMN1, RABEPK, ACSL1, NAT16, LRFN2, LYN, AKAP5, PYROXD1, SLC35F2, GABRA4, CAMK1, SLC44A5, CACNA1C, TOP1MT, PLAAT4, CYP4X1, KCNN3, RTN4, MC5R, KLHL35, LHFPL4, SCN3B, HCFC2, ZFYVE27, AQP4, APOL3, ENTPD1, TDRD7, HS3ST5, DOK5, RALGPS1, BHLHE23, ARHGDIB, TMEM151A, MARCHF1, HTR7, CRMP1, PFDN5, MRAS, NLN, RTN4RL2, RPS12, COX20, GRM2, CAMK4, ZNF461, BTN3A1, CTSF, AKR1C2, LYSMD2, ERBB3, ATP10B, SFMBT2, SSX2IP, RBM11, ADCY1, ASPHD1, ACTL6B, ABCB1, SC5D
Column: 42003_2025_8070_MOESM3_ESM.xlsx-1_13_46_XY_15-17wpc_v_CS22-23-Supplementary_data_1_13_Differentially_expressed_genes_46_XY_15-17wpc_versus_CS22-23

Paper: PMC12032161 (part 2 of 5)
